Paper: PMC12058757
Source: Rummagene, which extracts columns of genes from supplementary tables. Genes are given as human symbols even where the study used another organism, and not in the table's order.

Column: Data_Sheet_1.xlsx-TRP_mean_expression_in_organs-Gene; Data_Sheet_1.xlsx-TRP_expression_brain_Allen-z-score; Data_Sheet_1.xlsx-TRP_expression_development-top_level_structure_name; Data_Sheet_1.xlsx-TRP_exp_cellxgene-Pathology; Data_Sheet_1.xlsx-Aging_Dementia_TBI-hippocampus; and 3 more
Genes (27): MCOLN1 MCOLN2 MCOLN3 PKD2 PKD2L1 PKD2L2 TRPA1 TRPC1 TRPC3 TRPC4 TRPC5 TRPC6 TRPC7 TRPM1 TRPM2 TRPM3 TRPM4 TRPM5 TRPM6 TRPM7 TRPM8 TRPV1 TRPV2 TRPV3 TRPV4 TRPV5 TRPV6

Column: Data_Sheet_1.xlsx-TRP_Volcano_cellxgene-GENES
Genes (26): MCOLN1 MCOLN2 MCOLN3 PKD2 PKD2L1 PKD2L2 TRPA1 TRPC1 TRPC3 TRPC4 TRPC5 TRPC6 TRPC7 TRPM1 TRPM2 TRPM3 TRPM4 TRPM5 TRPM6 TRPM7 TRPM8 TRPV2 TRPV3 TRPV4 TRPV5 TRPV6

Column: Data_Sheet_1.xlsx-Cytosplore_Simian_Viewer-ID
Genes (24): MCOLN1 MCOLN2 MCOLN3 PKD2 PKD2L1 PKD2L2 TRPA1 TRPC1 TRPC3 TRPC4 TRPC5 TRPC6 TRPC7 TRPM1 TRPM3 TRPM4 TRPM7 TRPM8 TRPV1 TRPV2 TRPV3 TRPV4 TRPV5 TRPV6

Column: Data_Sheet_1.xlsx-The_Seattle_Alzheimer_s_Disease-Unnamed_0
Genes (27): MCOLN1 MCOLN2 MCOLN3 PDK2 PKD2L1 PKD2L2 TRPA1 TRPC1 TRPC3 TRPC4 TRPC5 TRPC6 TRPC7 TRPM1 TRPM2 TRPM3 TRPM4 TRPM5 TRPM6 TRPM7 TRPM8 TRPV1 TRPV2 TRPV3 TRPV4 TRPV5 TRPV6
